Paper: PMC11811357
Source: Rummagene, which extracts columns of genes from supplementary tables. Genes are given as human symbols even where the study used another organism, and not in the table's order.

Column: 12672_2025_Article_1847.nxml-Table_1-Gene
Genes (5): CCNB1, PLK1, CDC20, GAPDH, TOP2A
